Gene lists read by software from the paper's tables and supplementary files (Rummagene). Names were converted to human gene symbols, whatever the organism studied; row order is not kept.

Genes (5): IL10, IL7, IL6, IL17A, BDNF
Column: 41598_2024_Article_81215.nxml-Table_2-Unnamed_0

Paper: PMC11621361
